Gene lists read by software from the paper's tables and supplementary files (Rummagene). Names were converted to human gene symbols, whatever the organism studied; row order is not kept.

Genes (19): ANPEP, CDX2, DLL3, FGF8, HAND1, ISL1, LHX1, MESP2, MIXL1, MSGN1, OSR1, PAX8, SALL4, SOX2, TBX6, TBXT, WNT3A, WNT5A, WNT8A
Column: 13619_2026_302_MOESM1_ESM.docx-2-Gene

Paper: PMC13500448
